Source: Rummagene, which extracts columns of genes from supplementary tables. Genes are given as human symbols even where the study used another organism, and not in the table's order.

Genes (5): KRT1 KRT3 KRT4 KRT5 KRT7
Column: 484_2024_2738_MOESM2_ESM.docx-0-Unnamed_0

Paper: PMC11519304
